Paper: PMC6089549 (part 2 of 2)
Gene lists read by software from the paper's tables and supplementary files (Rummagene). Names were converted to human gene symbols, whatever the organism studied; row order is not kept.

Column: oncotarget-09-31045-s002.xlsx-Identified_Proteins-Gene_names
Caption: proteins tend to be differentially expressed between Mock and glioma-infected cells (Figure 3C, and **Supplementary Tables 1**)
Genes (1224): RPL24 ITGA3 ARPC2 SON SAMM50 ENO2 ARPC1B PPP1R18 LMO7 PRDX3 PSIP1 MRTO4 EMG1 PGD TOR1AIP1 RPS15A EEF1A1 KDM5C P3H1 SFXN1 ENO1 RRBP1 EHD3 CRTAP PRKRA H2BC21 RPA3 MBD2 ESYT1 OAT TIAL1 RPL6 RIF1 TGFBI RPS20 POLR2A PRDX2 PSMD1 S100A11 GTF3C3 NIP7 RPL22 ARPC5L MTCH2 EIF5B RANGAP1 PPP1CC HNRNPH3 IMP3 REXO4 DDX17 CNOT12 DDB1 TUBA1C DDX10 KIF2A DHX15 NRF1 RCC1 RPS3 HNRNPF SEC23A GANAB NCBP1 VIRMA LMNB1 RRP15 CAND1 NUP160 SP100 SF3A3 PSMD4 MDN1 DCAF13 CHD4 EIF4G2 RPL14 RPL17-C18orf32 SRSF6 SSB RPL28 PABPC4 KPNA4 STIP1 CTPS1 ABCF1 XAB2 PPIB ERP29 KPNA3 SERPINH1 CTCF HMGA1 RAD21 AAAS CORO1C RPL10 RANBP2 RPL18A XRCC5 RSL24D1 H1-2 GNAI3 FASN GTF2I THRAP3 SQOR RPL3 XRCC1 MIF NAA40 NPM1 CAP1 CSDE1 KARS1 SUGP2 RPS28 HSP90B1 NUFIP2 CTDSPL2 H2AZ2 TCP1 VDAC2 RNPS1 TPR ADRM1 ACSL4 MECP2 RRP1 MBOAT7 TMEM43 CIRBP SNW1 ACLY CNBP PRPF6 AIFM1 PRDX1 GATAD2A PPP1R9B HEATR1 PSMA1 POLR2I PRPF40A SRSF9 HDAC1 CPNE3 RECQL TGM2 CAVIN3 CTSB UTP23 SPTAN1 EEF1G RBM15 PRMT1 PSMD11 COL1A1 RPS25 EXOSC5 PPP1R12A AIMP1 VDAC1 SCAF11 NAP1L1 RACK1 DLST TASOR CD59 MLF2 RBBP7 RPA2 HNRNPK PHB2 COPE ERH PGAM5 P4HA1 PCNA RPL10A RAP1GDS1 H2AC21 ADAR RAB1B VAPA NUP153 EIF3F BASP1 GTF3C4 TMED10 AFG2A FAF2 SSBP1 RBM8A DIDO1 EIF2AK2 UTP20 LONP1 POLR2C SUB1 WBP11 DDX24 SEC22B IFI16 RPL11 SAMD1 ACCS HTRA1 DNAJC10 ELAVL1 SIPA1 RPRD1B RPL4 PTGES FSCN1 NOL6 SYNPO RBFOX2 SEH1L SART1 POLR1C TUBB4A RPF2 PRPF19 DBP CPSF3 WDR36 NSUN2 DNM2 IMP4 LLPH TUBB3 DDX23 BCAS2 RRP9 CYC1 ITPR3 MVP NUP37 SMCHD1 RHOA ATP1B3 UBTF IDH3A PLRG1 NMT1 TUBA4A RUVBL2 NDC1 NOC4L SSR1 PSMB2 SRRT AHCY GRB2 NOL7 FARSB RPS6 ZRANB2 ARCN1 NOP16 TOMM40 CBX5 YARS1 PSMB6 UBE2M NOC3L FKBP8 ABCF2 HMGB2 PARN SOD1 SMPD4 SYNCRIP STOM TAGLN2 SMARCA4 ERLIN2 GLYR1 CORO1B DACH1 AP2A1 SNRPF ACADVL PPP1R10 XRCC6 ATP1A3 KAT7 RAD50 FAM162A PPP2CA MPRIP RALY ALB VARS1 H4C1 MOGS MYH9 PLEC CHAF1A RPL18 TNPO3 GCN1 NOP53 PUF60 G6PD ST13 ATP5MF-PTCD1 SERPINE1 NOP9 RAN HNRNPD SNRPD1 TMOD3 RPL31 PDCD11 GART SF3B4 RPS14 CA9 EIF4H MCM5 CCT2 CMAS MAP2K1 DYNLL1 MYO1C PLOD2 USP39 MT-CO2 IGF2BP1 INTS3 SNU13 AP1B1 CALU SUPT5H H3C1 ANXA2 LASP1 PDIA3 HNRNPH1 SRSF10 ATP6V1B2 UTP18 RBM14 RPSA RPS5 RPS2 FUBP3 HSP90AA1 MAP1A CSNK2B POLR1A CALR ACTR1A PHGDH KRT6B SUMO1 RPL26 CEBPZ UNC79 RAD23B PSMB1 GTPBP4 DECR1 NOLC1 STAU1 GSN RPLP2 URB1 EXOSC9 PGAM1 ZNF326 RPS10 DDX54 RCN1 KRT9 NAMPT NDRG1 SF3A1 HSPD1 H2AX SRRM2 TECR EIF3J EIF3A SRSF4 SF3B2 EPRS1 RNH1 ARPC3 HNRNPUL2 MYL12A GRWD1 ATIC DDX6 RPL37A TCOF1 RPS29 PRPF4 LETM1 NDUFS1 RPS12 HK2 CSE1L PES1 SF1 CS UBA1 PSMA4 RMDN3 MTHFD1 TSLIG3A LGALS3 NAT10 RPL35A S100A10 KNOP1 MGST1 SURF6 SYNE1 U2AF1 FTH1 NAP1L4 LRPPRC HBD API5 CCT6A GEMIN4 SNRPD2 STAG1 KPNA6 SF3B1 WDR5 RPL13A SNRPA1 NDUFS3 PPP1CA HNRNPM LRRC59 RPL7A SOD2 FUS NEU1 PPIE MYO1B PGRMC1 APEX1 PSMB3 RTRAF PDIA4 DDX50 RBM28 LGALS3BP RPN1 EIF4B EIF3D RPA1 ARPC4-TTLL3 RAB5C SARNP TP53BP1 NUP98 CAPZA2 TMPO KPNA1 SPEN DDOST SNRPD3 RPL19 TKT BAZ2A BMS1 NUP205 RNF2 ALYREF PDHB MDH2 LARS1 PML HNRNPA2B1 DPYSL2 SND1 LUC7L3 DBN1 MAP1B HK1 USP7 RAP1B HLA-A SERBP1 RRP12 SMC3 EEF2 MPHOSPH10 FLNB RING1 VCP MYO5A FXR1 SRSF5 DHX9 GSTO1 RBBP4 YWHAB STT3A WDR1 HSD17B10 RPS19 UTP3 MACROH2A1 BCLAF1 NLE1 SAFB G3BP2 DDX39A SLTM VCL CAPNS1 MCM6 DARS1 PGK1 TFRC PDCD6IP GIGYF2 ASH2L ARPC1A EIF3G RBM19 MYL6 BZW1 ATP5F1B ZFR RPS26 IQGAP1 TUBB4B GDI2 HNRNPC RAB2A CAV1 KIF5B TMED9 G3BP1 PDLIM7 SQSTM1 RBM17 RAB7A PARP1 APRT MYADM DDX47 RPS21 EMD PDCD6 CAVIN1 BUD31 NUP43 TRIM28 SURF4 RPL7L1 POLR2H EXOSC2 TXN RACGAP1 IGF2BP2 PRP4K RPL35 NUP42 RPL27 ASCC2 BOP1 VIM RAC2 EIF3M RRS1 TSPYL1 NOL11 KRT14 HSPA9 RBM10 RPS4X BANF1 CSTB CSTF2 WDR75 RTN4 COPA MCM3 EHD2 RBM5 HADH EIF3C PELP1 STRAP MAPRE1 PBRM1 GAPDH AHSA1 ACTL6A PSMC2 COL6A2 TEX10 NOC2L WDR43 ERO1A IPO5 RPP30 SLC25A5 NUP85 CLIC4 SNRNP40 YWHAH ACIN1 JUN WDR18 TMEM33 KDM2A UTP15 MLEC B2M EIF3E TRA2A BTF3 ARID2 COPB2 DNAJA2 SF3A2 ILF3 RPL27A RPL8 ACTG1 HDGFL2 CHAF1B CSNK2A3 YWHAZ CDK3 XPO1 NACA NME1-NME2 CBR1 KHSRP PURB SKIC8 EIF3I MDC1 WDR12 POLR2G UTP6 FBL HNRNPA0 HMGB1 ATP6V1A IWS1 SLC25A3 IGF2R EIF2S3 GNAI2 POLR1B CTSD NUP54 EIF5 RBM22 GPD2 GSTP1 NUP107 NOP56 RPL29 NUP62 SRSF1 SET FN1 NOL10 RPS7 GFPT2 RPL23 KPNA2 BSG THOC1 COL6A1 PNO1 SPTBN1 CDC37 AK2 FIP1L1 CHCHD3 PRKCSH PAK1IP1 ATAD3B DHX37 KRT10 PHF5A YBX3 FLNC NIFK DNAJA3 ATP5F1A EXOSC7 SEC13 EXOSC3 GNAS USP5 TCEA1 SEC61A1 NOP14 RPL15 HNRNPDL DDX56 RBM12B CTNNA1 GNL3 CSTF3 CANX SUPT6H CFL2 IMPDH2 DAZAP1 RPLP1 LDHA RBMX HSPH1 DDX51 ERLIN1 PPP2R2D HADHB TOP2A LDHB MGST3 TFPI2 CAPRIN1 LTF PSMC5 URB2 IGF2BP3 UBR5 YY1 DLD RPS16 HNRNPAB PUM3 CD44 RBM42 TMEM209 GPATCH4 CFL1 PNN NSA2 DDX21 PPP1CB PABPN1 CPNE1 AFG2B SAP18 DNAJC11 LSM8 RPS15 LUC7L2 SMC1A GOT2 TUFM HSPA4L PFKP SNRNP200 DKC1 ARHGAP1 UQCRC1 BRD2 EBNA1BP2 GTF3C1 KHDRBS1 CPSF2 YTHDC1 PTGES3 RPN2 TRIP12 SMARCE1 NUP88 SMARCA5 MATR3 ARF1 EIF6 CCAR2 POLR2B WDR82 SUN1 STAG2 ATP2A2 C11orf98 SUPT16H EIF3K ZC3H11A KMT2D PDLIM1 NES MYBBP1A SMARCC2 CAPN2 TPI1 RPL5 MTX2 CD109 ETF1 ACTR3 CALD1 PSMD2 HSPE1 CENPB CLIC1 PA2G4 OGDH EIF4A2 EIF5A EEF1B2 ANXA5 AKR1C2 SDHA XPNPEP1 MCM4 PWP1 PHC2 MTREX YBX1 PRKDC HBA1 CYB5R3 PARK7 NGDN RPL34 PMPCA RPL23A HSPB1 RSL1D1 METAP1 NARS1 PFN1 SRP9 ALDOC ALDOA HNRNPR SRSF3 PPIG FKBP10 UCHL1 PGM1 GAR1 HACD3 YWHAQ RPS18 ASPH YES1 P4HB SHMT2 NT5E HSPA1B PRDX6 HNRNPA1 TCERG1 FTSJ3 HNRNPL APOBEC3C LAS1L RPL12 EXOSC6 NUP155 PRDX5 MTDH SRRM1 PPA1 WDR74 AATF NFIC COL6A3 PRPF38A PALM2AKAP2 RPS24 BRIX1 EDC4 PSMC4 SRP72 FLOT2 PTDSS1 RPL9 RRP7A PAICS AP2B1 LMNA ZC3H14 CDH13 LMNB2 TUBA1A ITGB1 TOP1 NOP2 EPPK1 DDX3X POLR2E ECHS1 RPLP0 CTSA NVL RPL36A EIF4A1 RPS13 SVIL HSP90AB1 ZC3H18 HDLBP NUP188 RUVBL1 DNTTIP2 DERL1 RSF1 RPL36 GLE1 CWC22 GPI SCAF4 CCT4 HCFC1 CCT5 SNRPG KRR1 ATP1A1 NUDT21 KPNB1 USP10 TUBA1B EIF4G1 PTBP1 AIMP2 FAU NHP2 ORC3 TPM4 RAE1 HNRNPH2 THOC3 LGALS1 RPS8 BYSL MAGOHB SERPINC1 ETFA RPS27 RPL21 EIF3L DHX8 RBM3 STOML2 PKM HNRNPU DDX42 NUP35 DNAJC8 NOP58 HDAC2 TRA2B FARSA SYNE2 AHSG UTP4 MTA2 MYEF2 SUN2 GFPT1 UBE2D3 SFPQ PSMD13 COPG1 TBL3 RHOC PHB1 EIF2S2 ANXA1 TOMM22 ATP6V0A1 RPL30 U2AF2 FEN1 TNPO1 PSMD14 SLC2A1 NPM3 EXOSC4 U2SURP PSMA7 ATP6V0D1 RPS27A ARF4 RTCB EEF1D OLA1 CPSF1 NUDC EHD1 P4HA2 NUP58 DDX27 FLOT1 GLB1 CTTN EWSR1 PSMB4 TARDBP RCL1 H3C15 TMEM214 CCT3 SLC39A14 TAF15 RPL32 PCBP1 GNL2 KIF22 CBX1 YLPM1 TOMM70 UPF1 TM9SF2 TLN1 UTP14A ARHGDIA FLNA THOC2 ZNF638 KRT2 AHNAK SNRPB CEBPB SMN1 ATP5F1C SRSF7 AKR1B1 RFC2 TFDP1 YWHAG DYNC1H1 RBM25 ACTN4 SRSF2 ORC4 PSMB5 NONO SSRP1 GNB2 ACTN1 NUP214 CYRIB NUCLEOLIN PSMC6 IARS1 LIMA1 RAI14 PSMC1 MCM7 KRT1 SYNE3 ATAD2 IK TARS1 NCOA5 RPS9 DDX1 ITPR1 EIF2A CKAP4 PRPF31 SMU1 RAB10 CPSF7 CCDC47 MSN HNRNPA3 NUMA1 SPOUT1 CBX3 HADHA PPP2R1A IMMT GMPS DST RBM39 RPS3A SRP68 PPIA H1-5 DNM1L ATAD3C WDR3 EIF3H VDAC3 RPS11 TCAF2 RPL7 ANP32B TMCO1 PABPC1 SLC25A1 SCAF1 TJP1 IPO4 PSMC3 CCT7 SF3B3 RCC2 NUP133 CDC5L SNRNP70 UQCRC2 RPL13 PRPF8 TOP2B EIF2S1 CLTC CAPZB EFTUD2 DDX39B LMAN1 TNC LACTB IPO9 XPO7 ACAT1 UBR4 TPT1 BUB3 NUP93 MAP4 SKP1 HNRNPUL1 HSPA8 NCBP3 MTA1 UHRF1 RBBP5 KRI1 NUP50 CHERP PRKAR2A ANXA6 PHF14 IPO7 SAFB2 SSR4 AKAP8 TAF6 UBAP2L AQR DPM1 MCM2 SFXN3 VAPB CPSF6 RPL22L1 HPCAL1 COIL WDR33 TWF1 LYAR C3 GNB1 SF3B6 CCT8 MBD1 TUBB6 KTN1 CDC42 TUBB APOBEC3B ATAD3A CDC40 DEK EIF3B H2BC15 HP1BP3 CAPZA1 THOC6 SENP3 F2 DNAJA1 EIF4A3 C1QBP AHCTF1 DDX5 RPS17 ACTR2 TUBA8 PWP2 EXOSC10 CCDC86 PCBP2 SMS SNRPB2 CTNNB1 ZMYND8 ILF2 THOC5 NIBAN2 PDIA6 DDX46 MFAP1 YWHAE KRT5 NXF1 RRP8 ALDH18A1 SEPTIN9 H3-3B ACTC1 PSPC1 DCXR RFC4 SRP14 DNTTIP1 RARS1 HSPA4 CDK11B RPS23 PRKCA SAR1A HSPA5 DDX18 MAK16 RAB4B EXOSC8

Column: oncotarget-09-31045-s002.xlsx-Filtered_Quantified_Proteins-Supplementary_Table_1_Nuclear_proteome_alterations_in_Delta24RGD-_infected_cells
Caption: proteins tend to be differentially expressed between Mock and glioma-infected cells (Figure 3C, and **Supplementary Tables 1**)
Genes (940): RBM10 NXF1 HNRNPC RAD21 PDCD6 CALR NCBP1 IGF2BP2 SYNPO AKAP8 MYL6 TMOD3 NOC4L RPL4 NOP53 TLN1 RAD50 TCP1 RPSA CLTC CFL1 LGALS1 KRT1 FTH1 SMARCC2 RPS27A EIF3A UBTF PPIA RPS14 SURF4 H1-5 RPS3A RPS16 GPI UTP14A RANGAP1 WDR43 GSN RAN NUP153 YWHAB NCBP3 PHC2 HDAC1 TRA2A LARS1 NAMPT SON USP5 ACTG1 ARCN1 SERBP1 ALDOA PGAM5 STAG1 HNRNPF NCOA5 IK HBA1 DEK CBX3 UTP15 RPS4X RPS2 KRT2 CCDC86 FARSB VDAC1 RAC2 GART PSMC4 RUVBL1 RPL34 HSPA9 PSMA4 AHSG PGM1 ATP5MF-PTCD1 MDN1 PELP1 PES1 ANXA2 EHD1 KPNA2 CDC5L ZC3H14 NOC2L FUBP3 RPA2 RIF1 FBL RPS17 USP7 DLST AP2A1 CEBPB NUP54 NIBAN2 TAGLN2 SF3B2 SRSF7 H2AZ2 UTP20 H2BC15 BUD31 APOBEC3B EXOSC5 RPL21 RPS7 IMP4 TASOR EIF2AK2 DNAJA2 HSPH1 UTP6 DNTTIP2 GNL3 SYNE3 SF3A1 F2 ATAD2 IPO4 RPL27 EIF4G1 MTA1 UTP3 ARPC1A PSMC3 XRCC6 SNU13 KRT10 TECR G3BP1 LRPPRC TUBA1C KPNA6 SYNCRIP THOC2 POLR2E ST13 ATAD3A FLOT1 SRSF4 SNRNP40 RUVBL2 NOP56 SF3B1 KRT5 DDX21 ENO1 PSMB1 HACD3 SSRP1 EIF4A1 LDHA RPS12 RTN4 PGK1 BMS1 CAPZB GATAD2A PRKCSH EIF5B AHNAK AKR1B1 SENP3 POLR2G EIF3M GTPBP4 PRPF8 RAB1B UBA1 CHERP CKAP4 TMEM214 DHX15 SEC22B DCXR CAPN2 ARF4 STRAP CA9 ERO1A RAP1B MRTO4 KPNA4 WDR36 PALM2AKAP2 HSPA1B COL6A3 VCL ERH PPP2R2D GNAI2 RPL10A EWSR1 PTBP1 ACLY RPS3 CLIC1 EDC4 KRI1 CCAR2 ARHGDIA PLOD2 PHB1 RACK1 CCT6A PABPC1 MYADM CD44 DPYSL2 DDX51 EXOSC3 NUP93 RFC4 RPA3 RNPS1 TKT ABCF2 GFPT2 RPS10 FAF2 CPSF3 RALY PSMD13 DLD IQGAP1 SAMD1 HDLBP TMPO FIP1L1 CSDE1 YLPM1 CSNK2B RRP8 CCT2 HEATR1 HNRNPA0 ALYREF XRCC5 GNAI3 RBM19 TAF15 TARDBP HMGA1 SSR1 DDX39B RBM8A RPL13 ACTR3 TPT1 LUC7L2 GAR1 CSTF3 KARS1 PSMB3 SAFB RPS8 PSPC1 RMDN3 TOMM40 AK2 TFPI2 NACA PABPC4 SP100 PWP2 RPRD1B RPL7 KRT14 TRA2B LUC7L3 DNAJC10 PDIA4 RFC2 WDR1 TUBB6 HNRNPM KTN1 PHF5A DCAF13 RTRAF URB2 IMMT TIAL1 MACROH2A1 TOP2A PPIB GRWD1 CSNK2A3 TUBB PABPN1 KIF2A BZW1 COPG1 HSPA5 HNRNPA3 C1QBP PSMD1 NUFIP2 PSMB2 ARPC2 PRPF19 SPEN EFTUD2 CCT4 HSPA4 BTF3 YWHAZ EPRS1 RPS29 SF1 CSE1L RPS9 BANF1 ATIC DDX39A MTCH2 CBR1 POLR1A NDRG1 FLOT2 TNPO3 HNRNPDL NAP1L1 GLB1 STAG2 EIF3G EXOSC10 SSBP1 KPNB1 NDC1 DDX17 PPIG RPLP2 DDX6 PUM3 FKBP8 UTP4 RPLP1 BUB3 SND1 ALB ILF2 NPM1 FASN RRBP1 PRKDC EIF4G2 IDH3A ZFR GNL2 NUP43 NOL11 EIF5A SERPINH1 BSG COIL CAPZA1 LAS1L SLTM WDR33 RPL9 RPS15 SMCHD1 NLE1 RPL3 NOLC1 UBE2M MCM2 RRP9 SUB1 GNB1 PLRG1 G3BP2 CPSF6 RRP7A TOP2B EXOSC4 HADHA CTTN NDUFS1 CANX PKM CS AP2B1 SPOUT1 MCM5 HSPD1 RCC1 PRDX5 NARS1 NSA2 SAR1A CORO1C RPS25 THOC5 ERLIN1 RRS1 CYB5R3 KHSRP RAB2A WDR3 PFN1 SNRPD1 DDX23 ARF1 POLR1B COL1A1 CD59 ENO2 PRPF31 SNRPD3 THOC6 HNRNPH3 WDR12 EIF3F RPL7A HNRNPAB TNC ZNF638 CAP1 AHSA1 STAU1 ACTR2 ATP6V1A HNRNPU NUP107 METAP1 POLR2H EIF3E ACTN1 FXR1 MSN SRRT RPL10 MTX2 EIF2S1 PSMD14 RPL18A LGALS3 PRDX1 CSTF2 EIF4A3 RBM39 RBFOX2 NUP155 YTHDC1 RPL8 AHCY SAMM50 ATP6V1B2 SEC61A1 TRIP12 NUP214 GTF3C3 ZNF326 NUP58 IPO5 H2BC21 ATP2A2 IPO7 WDR74 RPL14 TWF1 CPSF2 LYAR NGDN RPL17-C18orf32 POLR2B GLE1 SEC23A CHCHD3 TBL3 PML DDX18 DDB1 SNRPD2 URB1 EXOSC7 ORC3 MTA2 CHAF1A NUP37 RCN1 RPS19 ZC3H11A TPM4 SEC13 DDX10 DDX42 RPS21 DAZAP1 RBM12B U2SURP SFXN1 EIF3D EIF3C PPP2CA ASPH SURF6 EXOSC2 TUBA4A MTREX SERPINC1 DKC1 SPTAN1 DDX1 SNRPA1 SNW1 MAK16 NUDT21 OGDH RBM25 RPL12 NUP62 SUPT6H MAP4 INTS3 DHX9 RPS28 NOP16 RPS13 FLNA H3-3B IMPDH2 CAPRIN1 RPS26 MATR3 SHMT2 KPNA3 DBN1 RPLP0 PRKRA RPL19 PRDX3 THOC3 YBX1 HBD HK2 DNAJA1 DARS1 SEH1L HNRNPUL1 RPL27A DYNC1H1 PHB2 LGALS3BP MBD2 SRSF1 RBBP4 NIP7 SUPT16H RPS27 NUMA1 CDC37 TCOF1 SRSF3 LRRC59 PSMA7 MGST1 CDC40 HNRNPA1 SRP14 RBBP5 NOP58 EIF5 NOC3L MBD1 NOL6 ACTL6A RBM22 SUGP2 SF3B3 ARPC5L SRRM2 LMNB2 CORO1B SCAF1 COPB2 IMP3 WDR75 RRP1 GRB2 RPL5 RPL31 SF3A3 ANXA6 ELAVL1 PARP1 PRMT1 RBM17 PARK7 TUFM TMEM209 H1-2 HK1 PCBP1 STOML2 WBP11 SUPT5H H4C1 DIDO1 RPA1 IARS1 PPP2R1A PSIP1 PPP1R9B U2AF2 TGFBI MCM6 FUS U2AF1 SMC3 FKBP10 MYO1C CTSA NMT1 ARID2 PLEC BCAS2 PRPF4 RNH1 PNN P4HA1 TEX10 UPF1 TRIM28 DDX5 EXOSC6 EIF6 NUP205 EIF3H EXOSC9 RPL35 VCP HNRNPUL2 PUF60 SPTBN1 SRRM1 RANBP2 CTNNA1 UQCRC2 ANXA1 ACTN4 DST PGAM1 PPP1CB YWHAQ RPL32 MPHOSPH10 KRR1 API5 ADAR LDHB RPS5 SKIC8 CAND1 PSMD2 SQSTM1 RRP12 SLC25A5 RBM3 HNRNPD NOP14 GTF2I CPNE1 GAPDH P4HB RPL15 HSPA8 CEBPZ RPL30 ARPC4-TTLL3 CDC42 ALDH18A1 EEF1G NUP35 SLC25A3 SART1 MVP FTSJ3 ATP5F1A SRP9 RPS20 PDIA6 PFKP SMC1A CCT5 ARPC3 TP53BP1 CDK11B MDH2 UQCRC1 RECQL RSL24D1 NUP160 HSP90AB1 RCL1 HSPB1 NUP133 HLA-A TPR PRPF40A DDX27 SAFB2 AHCTF1 RPN2 VDAC3 MAGOHB KIF5B EEF2 AQR SMU1 GLYR1 RPL23A CAVIN1 CD109 RPL13A DYNLL1 APOBEC3C MAP1B NFIC ITGB1 EIF3L TGM2 NUDC GCN1 NAP1L4 THOC1 RAB5C CPSF7 MCM3 RBMX NUP42 MDC1 RAB7A PPP1R12A NUP98 RBM14 EIF2S2 SFPQ WDR18 NUP85 MGST3 VDAC2 DDX56 CTSD CAVIN3 SET EBNA1BP2 GANAB CBX1 LIMA1 CMAS EEF1D POLR2C CAV1 MTHFD1 GNB2 DNAJC11 RARS1 EMD ESYT1 DDX50 ETF1 NAT10 PDLIM1 DDX3X HDAC2 GDI2 SRSF10 CBX5 YWHAE UBAP2L EXOSC8 PRP4K BYSL TNPO1 GMPS CENPB EHD2 RBM28 BRIX1 CPSF1 COPA NOP2 PDCD6IP ACIN1 POLR1C TMEM43 XPO1 SAP18 OLA1 FN1 ZMYND8 G6PD PDIA3 PWP1 TSLIG3A RPL24 ERP29 RPL23 FSCN1 CALU MYO5A TFRC CCT7 PHGDH H3C15 MCM4 HNRNPA2B1 SNRPG PRPF6 RPL7L1 ANXA5 MYL12A PA2G4 UTP18 RAI14 EIF3B SERPINE1 NME1-NME2 SNRNP200 MYO1B NT5E ANP32B RPL18 NIFK RAD23B SRSF9 HSP90AA1 USP39 TSPYL1 SF3A2 H3C1 EIF3I YARS1 SVIL RPL22 AAAS RSL1D1 PAICS COL6A2 RPS11 EMG1 MYH9 RPS15A THRAP3 ILF3 HNRNPH1 P4HA2 PSMC2 MTDH KHDRBS1 LONP1 CCT8 KRT9 RPS23 AATF CPNE3 SEPTIN9 NUP188 NES NUP88 ATP1A1 RPL35A LMNB1 RPF2 NUCLEOLIN BOP1 RBM15 RPP30 HNRNPK EEF1A1 EIF2S3 FLNB ATP5F1B MPRIP NOL10 PSMC5 RTCB RRP15 HNRNPH2 HTRA1 YWHAG MAP1A RSF1 ITGA3 P3H1 BCLAF1 ERLIN2 S100A10 TOP1 ACTC1 SRSF6 SUN1 CRTAP RPS24 SMPD4 SUN2 PHF14 NUP50 NONO SF3B4 RAE1 CCT3 MOGS HSP90B1 C3 IWS1 SCAF4 CHD4 NHP2 LMO7 RPS18 RPL6 PRDX6 PRPF38A LMNA HNRNPR RPL11 MCM7 PCNA HADHB MYBBP1A DDX47 RPS6 RPN1 RPL28 ATP6V0D1 TPI1 FLNC DDOST CYRIB SMARCA5 COL6A1 SRSF2

Column: oncotarget-09-31045-s002.xlsx-NF_6h_-_NF_0h-Gene_names
Caption: proteins tend to be differentially expressed between Mock and glioma-infected cells (Figure 3C, and **Supplementary Tables 1**)
Genes (154): HMGA1 MTA1 LGALS3 CAPN2 CPSF1 COIL GATAD2A HNRNPC TAF15 PRKDC EIF2S2 UTP15 TFPI2 WDR12 KRT9 YBX1 NOP14 UTP3 ARID2 RFC2 CSTF3 RPS27A PES1 SYNCRIP SENP3 SET TNC RACK1 NAP1L1 SCAF1 GART ACTG1 SMARCC2 RALY PRKRA KRT14 PCNA EIF3E MCM6 DDX39B SRRT SON EMD RRP1 NME1-NME2 IMPDH2 HSPA1B RPL14 ZNF638 EIF2S3 H2BC21 PRP4K GNB2 RBM25 MYO1B CPSF2 FBL G3BP2 NUDT21 NACA TPR NUP155 PLEC SSBP1 MCM5 EIF3I PPP2R2D UTP14A FAF2 PPIB F2 MCM7 NONO YTHDC1 EIF3A FUS NUP50 H1-5 NOP56 RAC2 NOP2 USP5 PA2G4 PABPC4 UPF1 NUP153 H1-2 HBD KPNA2 YWHAB RBM39 RANBP2 RPL24 MAK16 KPNA3 COL1A1 RRP12 UBTF CDC42 HNRNPA2B1 SSRP1 THOC3 SUPT16H HNRNPUL2 USP7 SP100 PPIG EIF3H HTRA1 RARS1 CAPRIN1 RRS1 PSMA4 G3BP1 CPSF7 NUP107 TOP2B FXR1 RSL24D1 KPNA4 PML NIFK API5 CSTF2 KHDRBS1 CYRIB BOP1 EIF6 RPS12 EIF3D H2BC15 P4HA1 SEH1L PABPC1 RCN1 DDX5 PDCD6IP WBP11 PSPC1 MACROH2A1 EIF5 MAP4 THOC1 ANXA6 RPL7L1 SRSF2 EIF3L ARF4 PHF5A MCM3 ITGA3 TLN1 THRAP3 WDR75

Column: oncotarget-09-31045-s002.xlsx-NF_10h_-_NF_0h-Gene_names
Caption: proteins tend to be differentially expressed between Mock and glioma-infected cells (Figure 3C, and **Supplementary Tables 1**)
Genes (227): RANBP2 CCT3 EXOSC6 EIF3B COL6A1 MCM7 EWSR1 CYRIB HSP90AB1 RRBP1 PRP4K F2 ERLIN1 MAGOHB WDR74 ANXA5 MACROH2A1 CAPN2 RPLP2 UTP4 HNRNPA2B1 RBMX ATAD2 STAG1 SYNCRIP UTP6 KPNA4 MYO5A NUP107 RRP7A FUS IMPDH2 CAPRIN1 UBTF CDC42 PPIB RAD21 HDLBP AKR1B1 ACTG1 ACTR2 USP7 DCXR ZNF638 EMD EIF4G2 NUP43 H2BC21 PES1 H1-2 NAP1L4 SLTM RPS26 HBD ZC3H11A NOL10 MYBBP1A EIF3I EIF6 CPSF7 MTA1 BUD31 EXOSC3 TBL3 RPS12 KRT14 ARID2 NOP2 PHF5A YTHDC1 DDX18 KHDRBS1 MAK16 ANXA2 TEX10 DDX27 SND1 P4HB ELAVL1 ITGA3 ARPC4-TTLL3 NAP1L1 SSRP1 POLR1C PPIG IMP3 DDX17 AHCTF1 RBM25 RALY PCNA NUP153 MCM3 ARPC1A SUPT16H WDR36 RACK1 DDX39B AATF RPL21 SF3B3 G3BP2 RPL18A CPSF6 KPNA3 GATAD2A RPL7L1 SP100 RPL8 G3BP1 MAP1A NGDN EIF2S3 FARSB UTP15 GLE1 RPL19 RPS15A HNRNPC GANAB COPG1 P4HA1 EXOSC7 SET RPL13A RRP12 SCAF4 RSL24D1 FBL SNRNP40 USP5 WBP11 RARS1 WDR12 SNU13 SEC23A DDX56 EIF3F TIAL1 EIF2S2 PML UTP14A UTP3 ILF2 NUP155 EIF3H RPS23 CPSF1 CSTF2 LGALS3 VDAC1 EIF3A EIF3L SCAF1 TFPI2 DNAJC11 EIF2S1 EIF3E DDX51 API5 RPA1 RPS27A NONO COL6A2 CANX YWHAG ARF4 BOP1 DCAF13 YBX1 DDX10 SON HNRNPA3 MAP4 PDCD6 PA2G4 RBM39 DDX5 PLOD2 PWP2 COIL RRS1 RRP1 THOC3 UPF1 RCN1 NUP50 NOC3L MTA2 HMGA1 RAC2 LMNB2 TOP2B NUP35 RPS5 VDAC3 MCM4 WDR75 TGFBI EIF3C MBD1 PPP2R2D RCL1 UBAP2L TPR NMT1 NOL11 ARPC5L PABPC1 SRRT COL1A1 HNRNPUL2 MCM5 EIF3D SQSTM1 PRKRA KPNA2 PABPC4 EIF5 APOBEC3B RPS15 MCM6 MPHOSPH10 AHNAK S100A10 RFC2 GART

Column: oncotarget-09-31045-s002.xlsx-Diferential_Conditions-Gene_names
Caption: proteins tend to be differentially expressed between Mock and glioma-infected cells (Figure 3C, and **Supplementary Tables 1**)
Genes (263): WDR12 PPP2R2D STAG1 P4HA1 PABPC1 TGFBI NUP35 F2 POLR1C NME1-NME2 HNRNPUL2 MCM5 IMP3 UBAP2L HSP90AB1 DNAJC11 RRBP1 EIF3B H2BC15 NOP2 NACA SET API5 TBL3 TAF15 NOC3L CDC42 EIF3I DCAF13 NUP50 PES1 LMNB2 CPSF2 HNRNPA3 MPHOSPH10 NUDT21 PSPC1 KRT9 SP100 NOP14 PLEC MTA1 PABPC4 MAP4 HTRA1 HNRNPC SLTM ANXA6 PLOD2 PRKRA EXOSC3 PHF5A CPSF1 BOP1 MBD1 GNB2 RPL18A RPL24 MAP1A FAF2 EIF3D GATAD2A THRAP3 TOP2B RBMX PWP2 GART HBD ACTG1 CAPN2 PDCD6IP DDX51 G3BP1 DDX56 RACK1 FUS SSBP1 RPL19 RPL13A PML TPR CSTF2 YBX1 RAD21 RPS27A LGALS3 CCT3 NIFK RPA1 RPS15 TEX10 ERLIN1 PRKDC TFPI2 YTHDC1 RPS15A UPF1 ZC3H11A CSTF3 RAC2 KPNA2 MYBBP1A ILF2 UBTF NONO NOL10 DDX10 ARPC5L SRRT APOBEC3B EIF3L ZNF638 EXOSC6 PA2G4 RALY GLE1 EIF3E RPS23 TIAL1 HNRNPA2B1 RFC2 DDX18 KHDRBS1 SQSTM1 EXOSC7 CYRIB EIF2S1 VDAC3 HDLBP UTP4 NAP1L4 CAPRIN1 EIF3F H1-2 RBM39 CPSF6 MYO5A THOC3 AATF SF3B3 SUPT16H WBP11 UTP3 PPIG KRT14 UTP6 DDX17 RPL8 ARPC4-TTLL3 EIF3H DDX27 NGDN SEC23A COL6A2 ITGA3 EIF5 WDR74 H2BC21 VDAC1 YWHAG EIF3A UTP15 PDCD6 NAP1L1 RCL1 RRP1 MCM6 IMPDH2 S100A10 SENP3 COL1A1 PPIB RPL7L1 RRP7A SND1 MCM7 CPSF7 P4HB NOP56 SCAF4 RCN1 NUP153 MACROH2A1 RARS1 RPS12 PSMA4 KPNA3 NUP155 MAGOHB EIF4G2 COPG1 DDX39B SYNCRIP SNRNP40 RSL24D1 TNC TLN1 DCXR RRS1 RRP12 G3BP2 HSPA1B COL6A1 ARF4 MCM4 RPL21 RPS26 USP7 MTA2 YWHAB EMD EIF2S3 THOC1 NUP43 MAK16 ACTR2 AHCTF1 RPLP2 MCM3 NUP107 SMARCC2 PCNA ANXA2 H1-5 ARID2 KPNA4 SSRP1 EIF2S2 AKR1B1 MYO1B AHNAK FXR1 SON RBM25 NOL11 COIL EIF3C FARSB RPL14 SRSF2 SNU13 WDR36 FBL GANAB EWSR1 ATAD2 DDX5 USP5 WDR75 NMT1 RANBP2 CANX SEH1L ARPC1A HMGA1 RPS5 EIF6 ANXA5 ELAVL1 PRP4K BUD31 UTP14A SCAF1
